Paper: PMC8080723
Gene lists read by software from the paper's tables and supplementary files (Rummagene). Names were converted to human gene symbols, whatever the organism studied; row order is not kept.

Column: 41598_2021_Article_88267.nxml--Unnamed_0
Caption: to stress whether or not they had been treated with the β2-AR blocker (Table **3**)  Most altered endogenous upstream regulators identified in the heart by the Ingenuity Pathway Analysis based on the comparison of stressed with non-stressed untreated rats (4 rats/group), and those stressed and unstressed treated with ICI118,551 (4 rats/group)UntreatedTNFIL1BF2CGCa+2GPER1MAPK1MAPK8SMARCA4ACOX1ICI-treatedCREB1InsulinNUPR1PGRHIF1ANorepinephrineHydrogen peroxideEGENKX2-3
Genes (13): C2CD4A, TLR3, MYBPC2, MYCN, PDLIM3, CREM, UPP1, RGS1, EGR1, CDKN2C, GSTA5, IL6R, RRAD

Column: 41598_2021_Article_88267.nxml--ICI-treated
Genes (14): BMAL1, CCL2, KIF22, HSP90AA1, APLNR, USP2, SGCB, APOLD1, SEZ6L, ART5, STC1, TRIM21, ATF3, IRS2

Column: 41598_2021_Article_88267.nxml--Upstream_regulator
Genes (14): IL1B, F2, HIF1A, SMARCA4, ACOX1, MAPK8, NUPR1, GPER1, PGR, NKX2-3, CREB1, MAPK1, TNF, CTSG
